Paper: PMC12405137
Gene lists read by software from the paper's tables and supplementary files (Rummagene). Names were converted to human gene symbols, whatever the organism studied; row order is not kept.

Column: 18_2025_5818_MOESM1_ESM.docx-2-Antibodies
Genes (8): ZBTB16, GPX4, KEAP1, SLC3A2, UCHL1, MYC, ACTB, NUPR1
